Paper: PMC9107695
Source: Rummagene, which extracts columns of genes from supplementary tables. Genes are given as human symbols even where the study used another organism, and not in the table's order.

Column: 13148_2022_1279_MOESM4_ESM.csv--target
Caption: CpGs, which are known to be involved in male sex determination (Fig. 2A) [2, **4**]  Additional file 4. Enrichment statistics for the TF motifs enriched at male-biased CpGs
Genes (109): FOXN3, TRMO, FGF19, PLG, MYOD1, CFL2, AFF4, AGGF1, BACH1, ANXA11, PDLIM5, LUZP1, ZCCHC14, DIABLO, USF1, XBP1, KIF22, ASCC1, ESR1, MYC, TFAP2A, NFIX, JUND, MED30, ZSCAN31, EIF5A2, SMPX, BHLHE40, EZR, MRPL2, CEBPB, NHLH1, SND1, ZCCHC17, ARID3A, RBM17, RARG, ZNF671, MXI1, PTPMT1, ZNF503, CEBPG, NCBP2, USP39, HLCS, SREBF1, MAFK, SP8, PIK3C3, SPR, GPAM, NNT, AKR1A1, DIS3, MTHFD1, INSM1, CYB5R1, TFAP2C, PRNP, MAX, SP1, DBP, BATF, TIMM44, SMAP2, ZNF263, TEF, USF2, DDX43, NXPH3, PDS5A, NFIC, ELK4, PGAM2, TFAP4, PKNOX2, ETS1, SMAD4, NFE2, THAP1, MAFF, ATF6, TCEAL6, BMAL1, GPD1, RBM7, UBB, HIC2, CREB1, ZMAT2, TGIF2LX, NEUROD2, FEZF2, JUNB, HSPA1L, JUN, CERS4, PITX1, ELK1, ATF3, BHLHE41, KLF16, SP3, FOS, P4HB, AHR, RAB7A, GRHPR, ZDHHC5

Column: 13148_2022_1279_MOESM4_ESM.csv--id
Caption: CpGs, which are known to be involved in male sex determination (Fig. 2A) [2, **4**]  Additional file 4. Enrichment statistics for the TF motifs enriched at male-biased CpGs
Genes (72): AGGF1, FOXN3, USP39, CYB5R1, DIABLO, ETS1, GPAM, PIK3C3, PRNP, NFIC, SPR, CFL2, RARG, RBM7, UBB, ZNF503, PGAM2, FGF19, GRHPR, HLCS, NNT, SMAP2, FEZF2, EZR, NXPH3, DDX43, AFF4, INSM1, CERS4, MRPL2, TRMO, ELK1, SND1, ZNF263, TGIF2LX, ZNF671, TFAP2A, TIMM44, GPD1, ESR1, KIF22, AKR1A1, DIS3, NCBP2, PKNOX2, ZCCHC14, ZMAT2, SP1, ZSCAN31, CEBPG, ZCCHC17, RBM17, ZDHHC5, SMAD4, SMPX, ANXA11, MED30, EIF5A2, ASCC1, HSPA1L, PTPMT1, RAB7A, P4HB, PDS5A, ELK4, PDLIM5, PITX1, MTHFD1, THAP1, TCEAL6, LUZP1, PLG

Column: 13148_2022_1279_MOESM3_ESM.csv--target
Caption: whether the saDMPs were enriched in motifs for TFs (100 bp window). For the 29**3**  Additional file 3. Enrichment statistics for the TF motifs enriched at female-biased CpGs
Genes (328): CREM, NKX2-3, VAX2, MNT, TBX2, PCK2, CEBPE, MSC, RHOXF1, TIMM8A, FOXD2, IL24, EDN1, R3HDM2, ZMAT4, CELF4, SRBD1, SPIC, USF1, CDK2AP1, DBP, TFAP2D, CLOCK, NME1, TWIST1, LARP4, RIOK2, MLXIPL, EXO5, ESRP1, NHLH1, USF2, UTP18, YWHAZ, ZBTB12, AGAP2, MSI1, VSX1, CCN5, ATF7, FOXD1, PRDX5, KLF3, CEBPA, FAAP24, NUCB1, WDR83, MGA, NR2F1, MAPK1, TFE3, ESRP2, E2F8, MBTPS2, GTF2H3, HLF, FOXA1, FEZ1, GAR1, ASAP3, RXRA, KCNIP1, ESRRA, TCF7L1, ZNF354C, FIP1L1, GADD45A, TCF4, MAGED4B, HNRNPA0, ZNF124, GRHL1, ABCF2, PITX1, TFAP2C, DPRX, RARG, HNRNPC, HOXA13, POU4F3, MSI2, GSC, FOXP2, TFAM, MITF, NFE2, KDM5A, PITX3, SOX13, TFAP2B, C19orf25, RBBP9, FOXB1, NELFB, TFAP2A, THRA, ARID5B, E2F2, PHOX2A, CKMT1B, NFIB, NKX3-2, MSRA, OLIG1, FOXI1, BATF3, IVD, MSRB3, ATF2, RPL35, ZHX3, UGP2, OTX1, HIF1A, UNCX, XRCC1, HOXD8, DDX4, HTATIP2, CCDC25, SNAPC4, GMEB2, PSMA6, BCL11A, TFEC, FOXL1, NFIL3, ID2, NFE2L2, SOX21, DDX53, NUP107, CBFB, ASPSCR1, RBM3, TFAP4, JUN, NFE2L1, ZFP3, JUND, SSX2, FOXO3, TSNAX, CEBPB, ZBTB43, ARID3A, PHLDA2, THAP12, OLIG3, NEUROG2, CREB3L1, GPANK1, POU2F2, ZBTB18, PHOX2B, OTX2, PHTF1, CELF5, FOXM1, H2AC21, GSC2, NR2E1, SPATS2, PQBP1, HDAC8, RNF138, A1CF, FOXP3, IRF1, SRY, ZKSCAN8, MYOD1, RBFOX2, MORN1, ZBTB25, BHLHE41, NEUROD1, MAGEF1, IRF7, ING3, GTPBP1, RFC3, RPL6, CAT, BARX1, PROP1, HOXD3, RAB18, NKX3-1, TRIP10, KDM5D, RBM8A, EEF1AKMT3, FOXD3, RBBP5, LRRFIP1, TSC22D4, EVX1, SREBF2, ZBTB4, MRPL1, SLC18A1, RPS10, NUP133, SF1, FOSL1, CREB1, DUS3L, ATF3, ZNF655, TCF3, EN1, JDP2, BOLL, CEBPD, MESP1, STAU2, HHEX, NR4A1, ZDHHC15, MECP2, PKM, NR4A2, ISL2, MYEF2, NMI, DDIT3, CREB3, CLK1, TIA1, HHAT, FOXJ3, NFIX, ZRSR2, MAP4K2, FOXC1, MYCN, LUZP2, POU2F3, ZNF385A, LARP1, GIT2, CELF6, NFATC1, MYOG, OLIG2, TFEB, BACH1, HMGA2, BAD, DGCR8, ZSCAN9, NOC2L, ZSWIM1, MYF6, MAFK, UBXN1, ZBED1, ZNF250, MIEF1, TAL1, RBM42, RO60, DUSP22, BORCS8-MEF2B, YEATS4, ZNF207, RFX3, LBX2, PAXIP1, EEF1D, TPPP, HMG20A, ZNF160, ZNF71, MYC, ALX4, SUCLG1, BRCA1, RPS4X, ANXA1, ECSIT, E2F1, FOS, ADARB1, JUNB, DAB2, RARB, BHLHE22, NEUROD2, KHDC4, ACO1, SPAG7, NELFA, TEF, POU5F1B, MAFF, HSF1, GTPBP6, PPP2R3B, ZBTB46, ALX3, RFC2, RBMS1, ATF5, ZNF510, FOXC2, FOSL2, RUFY3, SREBF1, TCF12, TBPL1, TULP1, SNRNP70, CNOT6, ZNF706, FOSB, RNASEH2C, U2AF1, NMRAL1, MAX, DMBX1, CBX7, PTF1A, RNF114, FOXO4, HSFY2, ZSCAN16

Column: 13148_2022_1279_MOESM3_ESM.csv--id
Caption: whether the saDMPs were enriched in motifs for TFs (100 bp window). For the 29**3**  Additional file 3. Enrichment statistics for the TF motifs enriched at female-biased CpGs
Genes (211): DUSP22, ACO1, SOX13, RXRA, BCL11A, ZBTB25, SNAPC4, TIA1, SF1, HOXD3, NR2F1, MYEF2, HNRNPA0, MBTPS2, CDK2AP1, ABCF2, LARP1, ECSIT, ZFP3, CAT, RFC2, NME1, IVD, ADARB1, BARX1, NKX3-1, ZNF71, PSMA6, JUN, MYF6, E2F1, NR4A1, MAPK1, FOSL1, TFAM, ZNF124, TIMM8A, ANXA1, ZBTB43, MIEF1, ZRSR2, EVX1, NUP107, RPS4X, IL24, SREBF1, RBBP5, RPL35, GRHL1, NMRAL1, RAB18, ZNF706, RBM8A, CELF5, YWHAZ, EEF1AKMT3, SSX2, CBFB, RPS10, MAGED4, RNASEH2C, MRPL1, NMI, BOLL, RARB, GAR1, POU4F3, SPATS2, HTATIP2, EEF1D, CELF4, NFE2L2, H2AC21, U2AF1, MAP4K2, MSI1, DDX53, R3HDM2, ZMAT4, PKM, ZBTB4, GTF2H3, RFX3, YEATS4, RIOK2, RBM3, LARP4, CREB1, ZBTB18, CBX7, PHTF1, RNF138, SUCLG1, ZBTB12, NFIX, C19orf25, HDAC8, EXO5, TPPP, NKX2-3, ZDHHC15, MSRA, CCDC25, FOXD1, ZSCAN9, ESRP2, ZNF160, FEZ1, RFC3, TCF3, WDR83, KDM5D, GIT2, FIP1L1, PRDX5, PQBP1, TRIP10, NUP133, DDX4, DAB2, RBFOX2, LUZP2, NELFB, KCNIP1, CREB3L1, ING3, PHLDA2, ZNF250, A1CF, FOXC1, HHEX, NFIL3, DGCR8, GADD45A, ZHX3, ZBED1, DUS3L, ZKSCAN8, NUCB1, UGP2, PAXIP1, TFAP2C, RNF114, HMG20A, RO60, SRBD1, TSNAX, ZNF385A, ZNF655, ZNF354C, STAU2, RPL6, MSRB3, TSC22D4, RBBP9, GTPBP6, OLIG3, SLC18A1, GTPBP1, ESRP1, UTP18, MAGEF1, CNOT6, SPAG7, HNRNPC, ID2, ZSWIM1, NR4A2, BAD, CELF6, EDN1, ZNF510, TULP1, GPANK1, MORN1, MECP2, CKMT1B, KHDC4, NFIB, HHAT, MEF2B, KLF3, IRF1, NELFA, FOXA1, TBPL1, ZNF207, BRCA1, ZBTB46, PCK2, PPP2R3B, MSI2, ASPSCR1, LRRFIP1, SNRNP70, CLK1, AGAP2, CCN5, ASAP3, NOC2L, FOXM1, RUFY3, HSF1, THRA, FOXL1, RBMS1, FOXP2, XRCC1, VAX2, THAP12, FAAP24

Column: 13148_2022_1279_MOESM1_ESM.csv--gene
Caption: The lambda value of the Q-Q plots is slightly high (Additional file 6: Figure S**1**)  Additional file 1. Significant sex-associated autosomal DMPs. Illumina Manifest annotations for all 396 significant CpG sites associated with sex on the autosomes
Genes (143): ZBTB44, CRISP2, PPFIA3, SOBP, SMIM24, TRIM36, MTLN, GMPR2, DPPA5, PLAC8L1, ANKRD13B, ATP8B3, GPR27, THBS2, RNASEH2C, PRR15, GCK, KATNBL1, AURKC, SYT10, SHANK2, SPMAP1, LTBP4, GJA3, PXDNL, ESYT3, CYP1A1, MUC4, PRR4, FBXO17, KCNJ8, PIGZ, DDX43, SPESP1, ATP1A3, SLC39A4, PRRT4, DENND10, FIGNL1, UGDH, SPEG, GRM2, KREMEN2, RPRD2, PCGF1, GET1, DCHS2, ADGRG7, LRAT, GABPA, BAHCC1, TOX2, CCDC8, DYRK2, CLYBL, SLC4A8, SLC17A7, FIGN, SP6, NSD1, SPICE1, PRSS22, CCDC177, ITGA2B, ICAM5, ZPBP2, EIF3L, UCHL3, SLC6A4, KANK1, PRDM9, WNT7B, ZMYM2, SPATA13, PER3, NRDC, CYP1B1, MPDU1, PPP1R13L, SPDYA, PPP1R3G, DDR1, RWDD2B, SOX18, DOC2A, ZMIZ1, CIDEA, NEFL, MOS, FOXI2, SCN4A, CADPS2, GRM5, CCNP, DNAAF3, LTK, KLHL35, PLOD2, CDH4, PTPRN2, SHISA3, GRM8, GLI4, ARRB2, NKX2-4, PIWIL1, MIER2, NUP58, RIPPLY3, MIS18BP1, CDH20, RPLP1, DNAJC21, FBXL16, BAG3, RASGRF2, PRMT2, ISOC2, EGR2, ATP6V1A, EXOSC2, FBXL5, COX7A2, FAM228A, ERC1, MYCN, PEX10, SMAD2, MTCL3, PGGHG, NAT16, MTMR4, RFPL2, MCCC1, ATP10D, KCNK10, SCIN, TMEM232, HIP1R, CDO1, MYF5, KIF25, AGRN
